Paper: PMC5414184
Gene lists read by software from the paper's tables and supplementary files (Rummagene). Names were converted to human gene symbols, whatever the organism studied; row order is not kept.

Column: ncomms15110-s2.xlsx-Sheet1-Unnamed_2; ncomms15110-s3.xlsx-Sheet1-Unnamed_7
Caption: Supplementary Data 1DNA Repair Factor shRNA library. Five shRNA target each of 169 DNA repair genes
Genes (169): RFC5, MLH1, RAD51C, RBBP8, ENDOV, POLG2, DCLRE1C, POLA2, SMARCB1, FANCL, POLE2, RAD54L, POLD3, UNG, POLA1, DDB2, NBN, FANCF, PALB2, FANCA, RAD21, TOP3A, PCNA, FANCM, FANCG, FEN1, RBBP4, SMC4, PARP3, XRCC2, WRNIP1, MUS81, UBE2D2, PARP2, PARP4, H2AX, APLF, POLB, TDP1, POLE3, XRCC1, RECQL, POLN, LMNB1, POLL, RFC4, RECQL5, POLI, TOP1, LIG4, PML, USP1, POLD1, BRCA1, TP53BP1, BLM, RECQL4, POLH, SMC3, RAD17, APEX1, MUTYH, RAD50, TREX1, UBE2L3, PARP1, POLK, TP53, NONO, BRCA2, ATM, RAD51, FANCD2, RAD51B, MPG, SMC1A, RAD52, GEN1, POLQ, ATR, WRN, RAD51D, RPAIN, TOPBP1, SPO11, DCLRE1A, UHRF1, HUS1, RAD23A, UBE2A, MSH2, FANCI, OGG1, FANCC, RPA3, XRCC6, ERCC3, TREX2, RPA4, PRKDC, RPA1, RAD54B, UBE2I, H2AZ1, RAD18, APEX2, BRIP1, EME1, TOP2A, SMARCAL1, RPA2, XRCC3, PRPF19, RFC3, EXO1, RAD51AP1, REV3L, SMC2, FANCB, ERCC5, TOP2B, MSH4, XRCC5, SMARCAD1, POLD2, KIN, POLG, XRCC4, RAD9A, TERF2IP, MRE11, ERCC2, ATP23, RFC2, CHEK2, POLE4, MLH3, FANCE, ERCC1, DDB1, XRN2, LIG1, DCLRE1B, LIG3, ERCC6, POLM, MSH5, NTHL1, POLD4, SMUG1, RAD1, ERCC8, POLE, MSH3, MDC1, ATMIN, ERCC4, RAD23B, RFC1, UBE2N, ATRX, MMS19, TOP3B, RUVBL2, HELLS, RAD9B, NHEJ1, MSH6, CHEK1
